Paper: PMC10060186
Gene lists read by software from the paper's tables and supplementary files (Rummagene). Names were converted to human gene symbols, whatever the organism studied; row order is not kept.

Column: crc-22-0383-s01.xlsx-Table_S4-Supplementary_Table_4_Related_to_Fig_2_and_supplementary_Fig_5
Caption: follow-up was 35.7 months (range 3.3–43.4). Baseline characteristics of 29 patients are shown in **Supplementary Table S1**  Supplementary Tables 1-9  Click here for additional data file
Genes (817): CHCHD2, FCGR3A, ATP6V0E1, ITGB2, UBL5, SEM1, ENTPD6, FLT3LG, SF3B1, BSG, TMA7, GZMB, PLAC8, HLA-B, RNF213, DNAJB11, IL2RB, SRP14, FHIP2A, TBC1D4, DOK2, ATP5MC3, KLRB1, RHOC, TMEM131L, CR2, DUSP1, IRF1, PBXIP1, CAPN7, EMP3, IL6ST, MYO1G, HECA, CALM3, LGALS3, GK5, IFITM2, TSC22D3, HMGN3, KCNAB2, PNISR, IL32, SORL1, H3-3B, ARL4C, PTPRA, CFLAR, RBMS1, ISG20, USP28, CD69, RUNX3, PPIA, MYC, PSMB9, KLRC4, PDK1, COX7A2L, NKG7, CRIP2, CD3E, LGALS1, GZMK, TPM4, CCL5, UBE2S, ACTG1, LY6E, CORO1A, ARPC2, CD81, ARHGAP9, JUN, EIF3L, AKAP13, DOCK10, PCED1B, ATP5MF, TNRC6B, SPNS1, ACTN4, CD3D, HSP90AB1, ST13, NPIPB5, RNASEK, HSP90AA1, MCTP2, RPLP0, CD52, MT2A, DYNLL1, UBXN11, LNPEP, RAB27A, HSPA8, NLRC3, PIK3IP1, LMBR1, SGK1, ATP8A1, PLEK, TOX, VAV3, ARPC3, SMC4, ZFP36, IFI16, PSAP, NLRC5, FAS, JAK3, MT-ATP8, NAA16, STOM, S100A6, RPL36AL, PUM2, RUVBL1, DNAJA1, COX6B1, MYO1F, ITGA4, FGD3, CARS1, RABGAP1L, ANKRD12, PIM1, SYNE2, RPL19, IL7R, WASHC1, SERINC5, CD63, TRABD2A, CD3G, GAPDH, TUBA1A, GSTK1, PSME2, RPS13, PPP1R18, CD53, MT-ND2, ANKHD1, MYL6, HNRNPDL, GIMAP4, RSRP1, TFRC, ILF3, DDX3X, TRAPPC1, MIF, PSMB3, PCM1, RPS15A, PRF1, ITGA6, ITGB1, CD27, NR3C1, UBB, TSPYL2, S100A11, CTSW, CEP78, GOLGA8B, IGF2R, CTSD, CSTB, SIGIRR, TPM3, HLA-F, ARHGAP45, SLC25A5, LIMD2, SNRNP70, ANXA11, STK4, RAB5IF, PRKCB, CTLA4, RPL5, YWHAH, NSA2, KLRC2, HLA-A, DRAP1, DBI, AAK1, POLR2J3, SSBP2, RPS19, HNRNPH1, ZBTB1, MYBL1, NFATC2, RBX1, PHC3, H2AZ1, CX3CR1, MAF1, STK10, ADTRP, ANXA2, SH3BGRL3, RPL41, IKZF3, KLRG1, MACF1, EEF1A1, RPL36A, RPL35, PHACTR2, PSME1, COMMD3, PPP1R2, MAML2, TNFAIP3, PTPRJ, HLA-DRB1, DDX17, TSHZ2, NDUFA13, CAMK4, ITGAL, LEF1, UBC, S100A4, TNFRSF25, ABRACL, RPLP1, ZNF292, AKNA, PPM1G, EML4, CTSS, H3-3A, CD8B, ATP5F1E, RPL22, GPR183, NME2, EPB41, RASSF1, LUC7L3, USP34, C12orf57, CLIC3, CMTM7, SERF2, GZMM, ARMH1, CSK, ABHD17A, PAXX, MYLIP, AQP3, PI16, NELL2, DIP2B, ACTR2, BHLHE40, MRPL10, ATP2B1, ADGRE5, TGFBR3, ZEB2, NFKBIA, CSKMT, BLOC1S1, C12orf75, FLNA, TNFRSF1B, DSTN, LDHB, SELPLG, MAT2A, PYCARD, CRIP1, SRSF3, FYN, TRADD, CEMIP2, ATP5MC2, ZBTB38, PPDPF, SSPN, MICOS10, HLA-DPA1, MLLT3, SRSF7, RPS23, CORO7, PRKCH, IFITM1, PFN1, IQGAP1, NDFIP1, PRSS23, CPA5, EIF4A2, PILRB, HSPA1B, YIPF4, DDX39B, GTF3C6, BPTF, PGGHG, F2R, H4C3, ZFP36L2, SASH3, EIF5, SPN, CD74, AOAH, BTG2, CD28, IFRD1, NDUFB2, PTPN18, TUBA1B, HLA-DQB1, PRDX1, TOB1, FMC1, DUSP2, ANTKMT, PDE4D, ENO1, SLC75A1, SURF4, ANKRD13D, GALM, PDE3B, GBP5, CCR6, SF1, ATRX, RPL36, RPL29, IL10RA, TGOLN2, TMEM109, PLEC, TLE5, PIP4K2A, DDX51, CD82, APMAP, DENND10, SESN3, SRRM2, KLRK1, CAPNS1, SET, MAP3K5, GLIPR1, BRD2, PTPRCAP, SPG7, TNFSF10, EIF1, ARHGAP15, TUT4, ARHGEF1, NKTR, OAZ1, IDI1, DNAJC1, MT-CO1, DUSP16, BACH2, RPL7, RPL24, RPS27L, TMEM63A, RPS5, FGR, RORA, OGT, PPP2R5C, VIM, IL2RG, TRMT112, OXNAD1, PTPRE, PLP2, PAG1, GIMAP5, COPE, TSPAN32, RPL9, NCF4, S1PR4, FXYD5, RESF1, IER5L, ACTN1, SRPK2, ARL6IP1, GZMH, ADRB2, GNAS, KLRD1, CCNL1, BCL2, ARHGDIB, SNRPG, CFL1, ARGLU1, NDUFS5, GRN, RHOG, NT5E, CALR, CD300A, TXNIP, UCP2, VAMP8, HSPA1A, HLA-DRA, RPL13A, LTB, BRD7, HSPA5, ANXA5, NOP53, TRAF3IP3, TAGAP, LEPROTL1, RPS3A, RAB37, ZBTB20, IQGAP2, APOBEC3G, MRPL51, CLEC2B, S100A10, IL2RA, POMP, NOP10, TIGIT, SYTL3, ROMO1, TMEM243, FCRL6, PCSK7, CHCHD10, GIMAP7, RAPGEF6, ACTB, UTRN, GAB3, RHOH, DUSP22, ATP2B4, TIMP1, RPS18, AP1G2, SAT1, RAB29, IER5, RBM39, PTP4A2, SH2D1A, GPR174, SMAP2, COX6C, IER2, DGKZ, RPL18, SPON2, NSD3, TLN1, FGFBP2, GNAI2, CYRIB, PRDM1, TRIM73, EEF1D, ANXA1, EIF4A1, SMG1, RTRAF, PPP1R15A, NACA, PTGER4, ANK3, HCST, CHD3, AGTPBP1, NOSIP, ANKRD11, HNRNPA2B1, PRDM11, RASGRP2, NFATC2IP, SSR4, EEF1B2, FCRL3, PPP1CA, GPR65, COX5A, EZR, YWHAZ, HLA-DMA, FTH1, STT3B, HLA-C, CDC42, NPM1, ITGAM, CAPZB, LYAR, B2M, NR4A2, UQCR10, CST7, SELL, MAPK11, PTPN22, MBP, HOPX, RPL32, DGKA, PATL2, PASK, IKZF2, SRGN, ID2, SYNE1, ZFP36L1, ETS1, HERPUD1, STK17B, FOS, CCL4, HSP90B1, GOLGA8A, NHERF1, SVBP, SSBP3, H1-2, MOB1A, FBXW5, GNG2, H1-3, WSB1, RPL38, LITAF, PTGER2, TSPO, RPL4, DNAJB1, PPP3CC, TLE4, ARHGAP4, RGS10, LCP1, FHIT, NFKBIZ, DUSP21, PLEK2, YWHAQ, ELOB, ANKRD44, EFHD2, ALDOA, FTL, CALM2, MARCKSL1, ADGRG1, SHMT2, COL6A2, RPS8, TPT1, TTC38, SKAP1, CD8B2, CD320, RAC1, POLR2A, ARPC5L, HBS1L, PRMT2, LAIR2, CCR7, SAMD3, MYL12A, BABAM1, RPS28, SNX9, RPL37A, R3HDM4, LPCAT1, CALM1, MYL12B, HLA-DPB1, SLC38A2, SOCS3, HLA-E, TCF7, GUK1, H2AX, PRDM12, CLDND1, F5, ERN1, OGA, MIDN, COX7B, CBLB, ARPC1B, PLCG1, BTG1, ALOX5AP, NFKB1, SRSF2, BZW1, PRELID1, FXYD7, COTL1, PPP1R10, TMC8, CNN2, ITPKB, TC2N, PTGDR, SMDT1, GLRX, FOXP3, ICAM2, RHOA, COX6A1, CMC1, FOXP1, FOSB, TXK, COX5B, SSBP4, TGFBR2, PYM1, MBNL1, SFSWAP, CYTH4, KANSL1, TSEN54, CYLD, PPIB, SAP18, PLAAT4, CITED2, EIF4A3, CAP1, CD99, IDS, TNFSF8, S1PR5, STK17A, ITK, SARAF, PECAM1, ITM2A, RAP1B, CUEDC2, CLIC1, C1orf21, FCMR, RNPC3, TTN, CLEC2D, LGALS13, GSTP1, CD2, THEMIS, CHST12, KLF6, TTC14, GADD45B, CYTIP, ARPC4, PKM, USP3, LYST, COX8A, THOC3, BIN2, WIPF1, TRABD, BDP1, REL, FKBP5, ARIH1, TBX21, PARP8, EIF3E, NBPF15, TMSB4X, STAM, ARF6, MAP3K8, GATA3, MATK, CCNL2, PDIA3, SECISBP2, CISH, PRR5, CTSC, RCAN3, ZYX, GNG5, BIRC3, RPL11, CD8A, TUBB4B, SLFN5, AKAP9, RPS4X, GZMA, SUB1, PTPN6, LIME1, AIF1, TPST2, ARF1, PABPC1, TALDO1, GMFG, DNAJC11, PCMTD1, STAT3, UBE2V1, RPL35A, SOCS1, SEC61G, PYHIN1, EMB, SLC2A3, MSN, JUND, TXN, SERTAD1, EEF1G, CELF2, RPL28, INTS6, RPL31, RIPOR2, FUS, CD55, PRRC2C, SIT1, CYBA, SEC61B, ZBTB7A, AHNAK, PCNX1, RGCC, MAPK1, UBE2K, HINT1, TGFB1, STAT5B, S1PR1, SATB1, CBX4, CITED4, CCDC167, HEXIM1, RPSA, NUCB2, SH3YL1, GCC2, RPL30, SBDS, COX17, NICOL1, GNLY, PRKCA, EEF2, JUNB, ABLIM1, TNF, TMSB10, LSP1, RAC2, PELI1, MGAT4A, RTKN2, HMGB1, CXCR3, CAST, FAM107B, PTPRC, CDK5RAP3, LBH, PDE7A, H1-4, SEPTIN7, DDIT4, TNFRSF4, RPL3, PSMB10, ARHGAP25, HIGD2A, SLAMF7, PPP1R12A, TMEM123, TBCA, TAGLN2, CXCR4, FYB1

Column: crc-22-0383-s01.xlsx-Table_S4-Unnamed_7
Caption: follow-up was 35.7 months (range 3.3–43.4). Baseline characteristics of 29 patients are shown in **Supplementary Table S1**  Supplementary Tables 1-9  Click here for additional data file
Genes (819): CLIC1, RAPGEF6, LGALS1, BDP1, CLIC3, NDFIP1, SH2D1A, TMSB10, SIGIRR, H4C3, TLE4, PPP1CA, RBM39, ANKRD11, SERINC5, MBP, EFHD2, HCST, EIF3E, NLRC5, CD3G, TOX, TMA7, CD27, MRPL51, MYL12B, PTPRC, NT5E, HINT1, PCM1, CD81, GCC2, IRF1, MYO1F, CELF2, STK10, MLLT3, PRDX1, HNRNPA2B1, SYNE2, MYL12A, RPL24, DRAP1, HLA-DPA1, NR3C1, S1PR1, CFL1, HLA-E, MAF, TUT4, IFI16, PPP2R5C, S100A10, LGALS3, DDX3X, DOCK10, IFRD1, TSHZ2, INTS6, TSPAN32, IL6ST, PTGER4, PPP1R12A, SYTL3, ANKRD13D, MT-ND4L, BRD2, TMEM109, ARHGAP9, LCP1, RESF1, TIMP1, CTSC, SELL, RPL9, REL, HLA-C, IQGAP1, COX6C, ARL4C, TSPYL2, MSN, PHACTR2, TMSB4X, CYTIP, ITGA6, SECISBP2, JUN, IL32, EEF1B2, SNRPG, FLT3LG, DUSP2, PATL2, RPL36AL, S100A6, PTPRA, UBXN11, MYO1G, TNRC6B, TRAF3IP3, ITGA4, DOK2, LMBR1, SFSWAP, CD3E, RAB29, COTL1, UTRN, SLC25A5, CD7, HOPX, ARMH1, NSD3, HLA-B, TNFRSF25, NKG7, PIK3IP1, MYH9, RCAN3, SIT1, SOCS1, STK17A, RAC2, NPM1, SLAMF7, CXCR4, RPS19, ADGRG1, ADGRE5, GRN, NAA16, ACTN4, SELPLG, HEXIM1, POLR2A, ANKHD1, TTN, CD8A, RIPOR2, SURF4, CCNL2, HSP90AB1, RPS28, SAMD3, RPLP1, HLA-DRA, VAV3, KLRC2, ICAM2, STOM, RPSA, TALDO1, PARP8, EMP3, TSEN54, GOLGA8A, RTRAF, DGKZ, FHIT, YWHAH, SRSF7, PYHIN1, PLAAT4, NLRC3, GLRX, MIF, SRSF11, CITED4, IFITM1, F5, PRMT2, CORO7, RAB27A, FOXP1, BHLHE40, ARIH1, TMC8, NSA2, PTPRCAP, TMEM243, ATRX, TTC38, PILRB, HLA-DMA, PGGHG, TUBB4B, UBE2V1, HNRNPDL, LYAR, IGF2R, ANTKMT, SAT1, C12orf75, PTPRE, TRAPPC1, NDUFS5, OGT, PDIA3, YIPF4, PTPN22, CYLD, H1-4, TSC22D3, ELOB, NBPF15, PLP2, LIME1, CISH, LTB, ZNF292, PPDPF, CD74, EEF1A1, ARPC3, STT3B, TGFBR3, IQGAP2, MT2A, RUNX3, GALM, TTC14, ZEB2, B2M, COX7B, AKNA, EEF1G, BCL11B, USP3, UBB, CLEC2B, STAT3, TUBA1B, SMG1, ARHGAP45, TLE5, SVBP, APOBEC3G, ATP5MC3, ARPC4, SEM1, ABRACL, RPL35, CNN2, IFITM2, DNAJB1, UBL5, SERF2, MCTP2, GNLY, H2AX, ROMO1, H3-3A, PCED1B, BPTF, CMC1, RPS3A, PSMB9, CPA5, DUSP1, TUBA1A, ISG20, UBE2S, HLA-DRB1, C1orf21, LEPROTL1, TXNIP, PPP1R15A, MICOS10, H3-3B, SATB1, CD320, IL2RA, MAP3K5, CBLB, ANXA5, ARF6, GSTK1, RPL13A, SRPK2, MOB1A, SSR4, THEMIS, FCGR3A, CEP78, COX6A1, PYCARD, PCMTD1, PECAM1, GOLGA8B, TNFSF10, SNRNP70, SAP18, ACTN1, RAB37, TSPO, TGOLN2, DGKA, PDE7A, MRPL10, CD52, CSTB, GIMAP7, SMDT1, IL10RA, HSP90B1, RAB5IF, RPL29, ANKRD12, PI16, PTPN18, LYST, SESN3, EIF4A3, HBS1L, R3HDM4, ANK3, RPL5, EMB, FUS, TGFBR2, SORL1, DUSP16, ARPC5L, ARF1, EIF3L, LUC7L3, MBNL1, CFLAR, FCRL6, ITM2A, ITGAM, PRSS23, MIDN, COX17, ZBTB7A, ATP2B4, HLA-DQB1, NKTR, FCRL3, PPIA, CAPNS1, COPE, CD53, TNFSF8, GZMM, FYN, GNG2, SPN, ITK, NOP10, IER2, SOCS3, TOB1, JUND, MARCKSL1, TMEM123, TNFRSF1B, ITGAL, GADD45B, CSKMT, FXYD5, TMEM131L, CLEC2D, FOS, RPL38, MT-ND1, SEC61G, SRRM2, HSPA1B, CAST, MT-CO1, SERTAD1, CXCR3, ANXA1, NACA, PKM, PTPN6, TLN1, PPP3CC, CLDND1, CCL5, NICOL1, RGCC, PDE4D, TIGIT, CTLA4, GZMA, GLIPR1, PRKCB, RBX1, CHD3, ADTRP, NR4A2, RORA, RASSF1, SRSF3, KLF6, IL2RG, ATP2B1, ARHGAP15, TPST2, CITED2, DENND10, RPL18, BCL2, CD69, BSG, ATP5F1E, PRRC2C, FCMR, STAT5B, H2AZ1, MT-CO3, AKAP13, FYB1, FLNA, TBX21, GNAI2, ZFP36L1, TAGAP, MT-ND4, SARAF, OGA, CAP1, MAPK1, TNFRSF4, HERPUD1, PFN1, CD2, MATK, DNAJA1, PABPC1, RPL4, RPS13, RPL30, PIP4K2A, RASGRP2, RHOA, HSPA5, ACTR2, PLAC8, FTH1, MT-ATP8, GIMAP4, RSRP1, ANXA2, RNPC3, BABAM1, ZFP36, PDE3B, HLA-DPB1, TCF7, COX6B1, CD82, ACTG1, FOSB, SH3YL1, NFKB1, GPR174, RPL22, CCR7, TNF, SPNS1, BZW1, ZYX, PSME2, RAC1, MT-ND2, PTGDR, SMAP2, HLA-A, PTPRJ, S1PR5, PLEC, RPLP0, DYNLL1, CHST12, RPL28, MYC, PPP1R2, RAP1B, LNPEP, CTSS, IKZF3, HSPA1A, EEF1D, PLCG1, IL2RB, RTKN2, AQP3, FGFBP2, RPL35A, CD55, ABHD17A, CALM2, ACTB, SLC2A3, SRP14, C12orf57, SHMT2, PASK, ARHGAP25, FTL, PRKCA, RHOH, GZMK, ADRB2, SLC38A2, RPS18, ZBTB1, CUEDC2, BTG2, USP34, GPR65, FGR, KLRG1, ABLIM1, RPL36, PPP1R10, CRIP2, LAIR2, IL7R, ALOX5AP, SYNE1, CD300A, CEMIP2, RPL19, SRSF2, NDUFA13, ARPC1B, CYBA, THOC3, NFKBIA, FXYD7, EIF4A2, HLA-F, JUNB, PBXIP1, ITPKB, LITAF, AGTPBP1, COX5A, COX7A2L, PCSK7, CALM3, PTP4A2, SET, MAT2A, ARHGEF1, ATP5MF, SSBP3, BRD7, GYPC, TMEM63A, RNF213, CCR6, LSP1, ERN1, AOAH, ATP5MC2, CBX4, UQCR10, HMGN3, SBDS, YWHAQ, SEC61B, LEF1, AAK1, SSBP4, AP1G2, KCNAB2, ARHGAP4, AKAP9, HSPA8, UCP2, CHCHD2, MT-ND3, RPL37A, SASH3, KLRD1, FAM107B, UBC, WIPF1, RPL11, CD8B, IDI1, NFKBIZ, PSME1, NME2, NFATC2IP, TXK, EIF4A1, PYM1, EPB41, S100A4, TRIM73, SMCHD1, DDX39B, SEPTIN7, CST7, ARPC2, GSTP1, HIGD2A, POMP, MYBL1, BIN2, PUM2, KLRB1, RHOC, TXN, RPL41, CRIP1, PSMB3, CCL4, S1PR4, FAS, GTF3C6, RPS27L, ID2, ITGB2, PPM1G, TRADD, H1-3, PPP1R18, SLC75A1, RPL3, LPCAT1, DDX5, SMC4, YWHAZ, HNRNPH1, SNX9, NFATC2, ATP8A1, CALR, FHIP2A, EEF2, NPIPB5, FBXW5, SPON2, IER5L, SRGN, MACF1, STAM, MGAT4A, EZR, IER5, ARL6IP1, COX8A, PRF1, GPR183, SPG7, DSTN, ZFP36L2, GAB3, RGS10, ZBTB20, LBH, IKZF2, OAZ1, DBI, TPT1, PRELID1, TRMT112, FMC1, TBCA, LDHB, NOSIP, GAPDH, PRR5, CSK, CAMK4, TRABD2A, PHC3, PLEK, PSAP, CDK5RAP3, VAMP8, GMFG, ENO1, CALM1, GNG5, SGK1, MAML2, CD3D, ALDOA, ITGB1, TC2N, CYTH4, RUVBL1, MAP3K8, VIM, RPS8, PRDM1, GK5, NHERF1, TNFAIP3, RBMS1, GATA3, PNISR, EIF5, CDC42, RPS5, RPL7, CCNL1, PIM1, CTSW, RPL36A, NOP53, RHOG, PRKCH, SF1, AHNAK, RPS15A, PDK1, ZBTB38, GUK1, RNASEK, MYL6, PCNX1, TPM3, SSBP2, ATM, GBP5, FOXP3, HECA, AIF1, BACH2, CD63, DDIT4, RABGAP1L, SH3BGRL3, KLRC4, LIMD2, MT-CYB, CX3CR1, CD28, STK17B, IKZF1, BIRC3, PAG1, NCF4, PAXX, CORO1A, CD99, OXNAD1, H1-2, GZMB, ILF3, EIF1, APMAP, COL6A2, RPL32, USP28, SLFN5, BTG1, NUCB2, HMGB1, CTSD, RPS23, SF3B1, TRABD, DIP2B, CAPN7, JAK3, KANSL1, FKBP5, LIMS1, POLR2J3, NDUFB2, CMTM7, GNAS, BLOC1S1, CAPZB, COX5B, CARS1, PELI1, TGFB1, CCDC167, WSB1, TPM4, COMMD3, GZMH, SUB1, F2R, CDC14A, ETS1, ARGLU1, ARHGDIB, GIMAP5, PTGER2, EML4, KLRK1, TAGLN2, S100A11, ANKRD44, DNAJC1, RPL31, PSMB10, HSP90AA1, WASHC1, FGD3, MYLIP, TBC1D4, LY6E, TFRC, ST13, SKAP1, NELL2, IDS, PPIB, MT-ND5, RPS4X, CHCHD10, CYRIB, STK4, ATP6V0E1, DDX17
